Paper: PMC8024022
Gene lists read by software from the paper's tables and supplementary files (Rummagene). Names were converted to human gene symbols, whatever the organism studied; row order is not kept.

Column: elife-64251-supp1.xlsx-SiteQuant-Unnamed_2; elife-64251-supp1.xlsx-Normalized_Scaled-Gene_symbol
Caption: an anti-pY antibody, and the recovered pY-containing peptides were analyzed by LC-MS3 mass spectrometry (**Supplementary files 1**)  Tables showing all pY sites quantified in the first biological replicate of the phosphoproteomic screen
Genes (417): MAGI1, SEC31A, SENP3, MKI67, EPB41L4B, RPS2, CTTN, DLG3, DPP3, SHC4, GAREM1, ANXA2, CLDN4, GRB2, ITGB4, SLC4A1AP, TCOF1, ACP1, UBC, IQGAP3, LYN, C6orf132, PDHA1, EIF4H, EPHA2, CKS2, PLCG1, MEMO1, PSMD9, PTPRK, PKP2, DDR1, PIP4P1, IQGAP1, CSNK1A1, EPHB3, HNRNPU, NUP214, PLEC, EPN2, PFN1, ABI1, INPPL1, FLNA, SRRM1, CAMSAP1, PLEKHA6, LARP4B, SLC4A2, NUP133, CDH1, CAPRIN1, SHC2, STAT3, TMEM192, YES1, RAP2C, S100A11, ZDHHC5, SET, SSBP1, CD44, GDI2, RMC1, PDZD11, EPS8L1, UBASH3B, PATJ, ACLY, EPS15, PRAG1, LUZP1, SF3B4, GTF3C2, PTK2, CILK1, CFL1, MYO1D, HACD3, GIGYF2, AFDN, ACTN4, KIF23, BAIAP2L1, ANXA5, FNBP1L, CAV1, AKT1S1, TTK, EPB41L1, STX4, SRRT, MPZL1, SRC, PRP4K, FLOT1, CAP1, PEAK1, SPRED1, POGZ, HNRNPAB, OPHN1, CTNND1, CLDN10, VAV2, ADGRL2, MCFD2, TLN1, ADAM9, GNAI3, SNX18, CDK16, HECW1, NUMA1, PTPN3, RAB35, RALGPS2, PTTG2, SHC1, EIF3G, EIF5B, TOP1, APLP2, POLR2G, CNOT9, CPSF7, PIK3R2, HDAC4, ARHGEF2, SLC25A6, EMD, EXOC2, TOM1, RAVER1, LDLR, CDK3, HSPA1A, RHPN2, NAMPT, PGM2, ZDHHC18, CHN2, DAB2IP, SNTA1, PSMA2, H4C1, VPS45, SLC25A5, DYRK2, TAGLN2, SIPA1L3, AFAP1L2, AAK1, DYRK1A, USP43, TKT, RPS9, CCNK, LPCAT2, SRP14, PGAM4, ZFP36L1, RASA2, PLCG2, LAPTM4A, DSC2, TNS3, RETSAT, DBI, SRSF11, SCRIB, EPB41L2, SRRM2, ITSN2, LNPEP, PIK3R3, MYO1E, RAB7A, SIGIRR, REPS2, CNOT12, DLG1, EVI5, ABI2, NUP155, CLTC, CBL, GAPDH, EPHB2, SRSF9, STMN1, CD2AP, MYH9, FUBP1, NCK2, SHB, CBLB, PKP4, GORASP2, SPTAN1, WWC1, SIN3A, SNAP29, PTPN11, PRDX6, MAPK9, MAPK14, EFHD1, HIPK3, GAB1, CMPK1, ARPC3, STAM2, PARD3, SH3PXD2B, MAPKAPK3, HSP90AB1, LSM14A, EEF1D, PKP3, HMGA1, ACTB, LSR, OSBP, KPNA6, HGS, SPRY1, PALS1, GAB2, FAM20B, RAPH1, SLTM, PGK1, TUBA1B, ATP1A1, PCBP1, VCP, CALD1, NT5DC2, TYK2, HSP90AA1, CD46, FRK, ENO3, G3BP2, EGFR, ZYX, WWC3, TWF2, RAB11FIP1, EHD1, PKM, RPSA, MIA3, HIPK1, TRA2A, PMEPA1, MGP, SLC1A3, CSNK1G3, DAXX, YIPF5, RSPRY1, DDX17, PALLD, CSNK2B, EIF5A, DDX3X, EFNB1, MAPK7, BAIAP2, TUBA1C, GMDS, OTUD6B, APP, EPHA5, MYO6, TOM1L2, ZMAT2, ANO1, ARHGEF5, OCLN, TMEM209, DNM1L, RBM17, SF3B1, TP53BP1, EIF1, VCL, MAPK1, NIBAN2, MINDY1, CRKL, UPF3B, SND1, RPL15, G6PD, OSBPL11, MAPK11, HNRNPA2B1, HNRNPA3, ISOC1, RRM2, RASA3, DDX6, TRIP10, CXADR, HNRNPK, TES, SPTBN1, EIF1AX, CRK, NAA10, ALDOA, SPDEF, PNP, ZCCHC8, ENSA, SYK, TEC, MID1, KIAA1217, CLMN, NECTIN2, GPRC5A, ANXA4, THRAP3, MELK, CALM1, CAT, CSK, TJP2, PTPRA, ATG16L1, RAB11B, PNN, WASL, HRH1, EPN1, ERBIN, EPHA1, ANKRD13A, ZC3HAV1, MPP7, GOT1, ARHGAP35, GSK3A, ZNF185, SNTB1, ARHGEF6, RPS10, VASP, JAK2, PRKD2, PLS3, EPS15L1, SLC12A2, AHNAK, RARS1, TNK2, KIRREL1, USP20, ERRFI1, PHACTR4, PCDH1, ACTR3, TRIM28, PDZK1IP1, CAVIN1, SNRNP70, SEC61A1, CTNNB1, ANXA1, SDCBP, ARHGEF16, POLR1G, MUC1, BCLAF1, HDLBP, FKBP15, HNRNPR, NECTIN1, EML4, STAP2, CASKIN2, TNS1, PACSIN3, MAPK13, PAK4, NECTIN4, CDCP1, PIK3R1, PPP1R14B, RABGEF1, TMEM106B, ERBB3, MICALL1, LIN7C, SCAMP3, C11orf52, MARVELD2, DOCK9, NUCKS1, ARVCF, TRIM25, GOT2, SERPINI2, MAPK3, HCFC1, HBS1L, DNAJB1, IRF2BP2, PHACTR2, VANGL1, PRKCD, ASS1, EPHB4

Column: elife-64251-supp3.xlsx-Sheet1-The_20_candidate_substrate_proteins_tested
Caption: and (4) had commercial antibodies available for immunoprecipitation studies. Of these twenty proteins screened (**Supplementary file 3**)  Table displaying the 20 candidate substrate proteins tested
Genes (19): BAIAP2, SND1, UPF3B, KIF23, SH3PXD2B, GNAI3, GRB2, CRK, OCLN, MARVELD2, PLCG2, PIK3R2, DLG3, STX4, DLG1, CAPRIN1, ARHGAP35, ZC3HAV1, SPTBN1

Column: elife-64251-supp2.xlsx-Site_Quant_Data_NoContams-Gene_symbol
Caption: To obtain an in-depth view of the effects of SHP**2**  Table showing all pY sites quantified in the second biological replicate of the phosphoproteomic screen
Genes (496): ERRFI1, WRNIP1, ARAP2, RAC1, DBI, APLP2, BCLAF1, RFC1, DNM1L, VPS45, NCK2, RAB1A, TJP3, C6orf132, INPPL1, HNRNPA3, HDLBP, HCFC1, MAPK9, FUS, ZDHHC5, LBR, TRIM29, DYNLL1, ANO1, OPHN1, ENO3, FLOT1, FRK, RIPK1, SCRIB, COPA, HIPK3, SPTAN1, DAPP1, TYK2, PIK3R1, SCAMP1, MARVELD2, VTI1B, PTPN9, VAV2, PTPRA, TNK2, USP9X, ZRANB2, ITGB4, EPPK1, YES1, MPRIP, MARCKS, GTF2E2, DSG2, HSP90B1, PTK2, UPF3B, RASA3, LMNB1, LAMTOR1, LAPTM4A, RETSAT, RABEP2, API5, WWC1, LSR, PLEKHS1, TANC1, CCDC50, MTMR6, PRDX6, RASA1, CD44, ARHGEF5, OTUD5, ICA1, ZNF579, RALGPS2, CCNYL1, PLEKHA1, EPB41L1, SET, TUBA1B, SLC4A1AP, RNF114, EIF4G1, ANXA1, PIP4P1, PRAG1, NXF1, CALM1, ZC3HAV1, EIF2S2, PTPN3, KIF23, GPRC5C, MYH9, AMOTL1, UBC, NECTIN1, SLX4, ZNF185, DDX17, PPP1CA, CHAMP1, RPS16, PAK2, VANGL1, SLITRK6, IRF2BP2, INSR, EPHA2, SPTBN1, ALDOA, AHCYL1, PLS3, SDCBP, PTPN6, OTUB1, DDR1, OTULIN, CC2D1A, PALM2AKAP2, RAB7A, SSBP1, BCS1L, THRAP3, STAM2, SPRY3, MYL12B, PABPC1, MYO6, KIAA1549L, SRSF9, HNRNPA2B1, BAIAP2, PTPN11, HBS1L, SCAMP3, PAG1, MINK1, PEAK1, DSC2, PTPRK, PLEKHA6, ARHGEF6, CD2AP, HSP90AB1, DYRK2, IFNAR1, ERP29, RAP2C, CDC42BPB, CTNNB1, ZMIZ2, NAALADL2, SPRED1, CDK3, UPF1, ENSA, IQGAP1, RBM17, TAGLN2, CFL1, CIC, VCL, SNW1, MAPK14, CEBPB, HACD3, ZDHHC18, JAK2, CAST, PPFIBP2, GAB1, HNRNPU, TRIM28, EXOC4, SLC9A1, SND1, HIPK1, SRSF11, PFKFB2, EPS8L2, AHNAK2, PATJ, ACTA2, MAPK1, TOM1, IRF2BPL, TNS2, VPS50, EEF1D, CLDN4, ARFGAP2, SPRY1, CRKL, PDZK1IP1, CSNK2B, MUC1, LMO7, ERBB3, RBMX, CARMIL1, ARHGAP32, CDK5, MPZL1, CAVIN1, EML4, CLINT1, FUBP1, FLNB, SRC, HNRNPR, ABI2, ARHGAP35, VASP, SF3B1, HNRNPH2, SPATA2, TBCB, EPN1, GAB2, NUMA1, OCRL, NIBAN2, MAPK11, MAPK13, MKI67, SNRPC, EPHA4, MYO1E, PGAM4, PIK3R2, BROX, IQSEC1, TJP1, GMDS, SLC12A2, NOSIP, SOCS4, SRRM2, RAVER1, PARD3, RBM3, ITGB1, CPNE2, RBM15, DBNL, STXBP3, DDX3X, PKP4, TUBA1C, MELK, SNRNP70, NUP62, PGK1, EPHB4, TOLLIP, PSMB2, SEC31A, PLIN3, CHN2, HNRNPM, PCDH1, CHRM3, RMC1, HSPD1, NPDC1, TMEM134, ARVCF, SYNPO, EPB41L2, CBLB, CDV3, HSP90AA1, SEC61A1, RAI14, MCFD2, PIN1, FNBP1L, PFKP, ABL2, KLC2, PKP2, SPTBN2, STX4, CAV1, TLN1, ATP1A1, CLCC1, TMEM192, DNAJB1, CNOT12, GRB2, ABI1, EPB41, CTNND1, EFNB1, BICD2, DLG5, SPDEF, SACK1B, CASKIN2, MAPK10, EPN3, SNTB2, MAPK12, EPB41L4B, GGT6, SLC6A8, PPP1CB, POLA2, PLCG2, ANKS1A, TRIP10, EGFR, FLNA, NUP35, DENND11, AP2B1, GSK3A, CD46, HMGA1, ROCK2, STAT6, MFSD6, SGMS2, PTBP3, AHCTF1, GNAI3, ADGRL2, CLTC, SLC34A2, RCN2, ZC3H18, ZYX, TNS1, PSMD9, SRRM1, STAP2, AFDN, SNTA1, PLXNB2, ADGRG6, SLC15A1, EPS15L1, AGFG1, SERINC5, MAPK3, MAP4K3, RAPH1, PALS1, ERBIN, YBX1, PXN, OTUD4, PRKD2, BAIAP2L1, HNRNPL, NECTIN2, EIF4B, EPN2, NCK1, ATIC, ANXA5, WASL, SLC4A2, CCDC97, HNRNPAB, AHNAK, RAB35, NECTIN4, NRK, SHC1, CPNE3, SLC1A5, ANK3, DLG3, SH3PXD2B, SLC7A11, TAB1, PARD3B, MGP, MFAP3, ACLY, CYCS, POLDIP3, APP, SHANK2, PKP3, CTTN, PAK4, ACTR3, LSM14A, LNPEP, ARHGEF2, EPS8L1, SEC16A, CLDN3, NUCKS1, AGO3, ITSN2, PHACTR4, KIRREL1, HGS, PI4KA, G6PD, TOM1L2, DYRK1A, XRCC1, MAPKAP1, SNX16, TRIP12, CEP55, PRKCD, MYL6, SPRED2, GAREM1, KIAA1217, LDLR, TJP2, STMN1, ZFYVE9, OSBPL11, PIK3R3, MICALL1, UNC93B1, CSK, RAB10, NUP188, WDR13, GPRC5A, LUZP1, NHSL3, TRAF4, S100A11, PRP4K, CYSTM1, ACTB, USP24, PLEC, EVI5, OCLN, YIPF5, CBFB, SLC39A10, RHPN2, CDKL5, EMSY, SLC12A4, PEBP1, ZFP91, NSFL1C, MEPCE, TNS3, PLCG1, LYN, EMD, PKM, TFRC, SIPA1L3, EPS15, RBCK1, STAT3, NUDCD2, CAPRIN1, ZFP36L1, SH2B1, PRKCI, CBL, USP25, TRPS1, C11orf52, PDLIM1, SNAP29, CRK, STAT5A, CSRP1, SLC25A5, PTPN1, PPP1R14B, FER, ANKRD39, CDCP1, TCOF1, DLG1, CAP1, SRP68, DHX9, LASP1, WDR70, CXADR, RIN1, SHB, NRP1, RAB11FIP5
